Paper: PMC13590495
Gene lists read by software from the paper's tables and supplementary files (Rummagene). Names were converted to human gene symbols, whatever the organism studied; row order is not kept.

Column: 41522_2026_1026_MOESM1_ESM.docx-0-Antibody
Genes (8): KDR AKT1 VEGFA GAPDH RUNX2 TNFSF11 TNFRSF11B NOS3

Column: 41522_2026_1026_MOESM1_ESM.docx-1-基因
Genes (11): TNFSF11 ADH1A GAPDH RUNX2 ALDH1A2 NOS3 CYP26A1 KDR VEGFA TNFRSF11B ALDH1A1

Column: 41522_2026_1026_MOESM1_ESM.docx-2-基因
Genes (6): RUNX2 GAPDH VEGFA NOS3 TNFSF11 TNFRSF11B
